Gene lists read by software from the paper's tables and supplementary files (Rummagene). Names were converted to human gene symbols, whatever the organism studied; row order is not kept.

Genes (9): ABL1, ATM, ATR, CHEK1, CHEK2, EGFR, HDAC9, MDM2, PRKDC
Column: ijms-17-00102.nxml--Target
Caption: one of these three HSPs in cancer cells is a promising approach for radiosensitization (**Table 1**)  Targets of radiosensitizing approaches and the effected pathways. Only those references are stated describing the combination with irradiationATMincreased radiosensitivity in p53-deficient cellsATRBCR-ABLCDK1, 2, 4CDK1, 2, 9CDK4/6CHK1CHK2EGFRHDAC[99,100]HSP90MDM2MRN-complexp53PRKDC

Paper: PMC4730344
